Paper: PMC3612821
Source: Rummagene, which extracts columns of genes from supplementary tables. Genes are given as human symbols even where the study used another organism, and not in the table's order.

Column: bmjopen-2012-002524.nxml--Gene_symbol
Caption: 2. These genes encompass the main biological processes and pathways affected by CoQ10 deficiency (**table 3**)  Epigenetic modifications in CoQ10 deficiency owing to DNA (CpG) methylation/demethylationGene symbolPOSTNGABBR2VCANTNFRSF10DFOXP1END1PARP14CPEARL4CHOXA11AEBP1CYP1B1CHURC1PYGLXAF1EPSTI1MCAMMLPHPCSK2GRP
Genes (109): AEBP1, APCDD1, ARL4C, ATP8B1, BDNF, BHLHE22, CDC42SE2, CDK6, CDKN1A, CDKN1C, CDKN3, CH25H, CHST15, CHURC1, CNGA3, CPE, CREG1, CSRP2, CYB561, CYB5A, CYB5R1, CYB5R2, CYB5R3, CYB5R4, CYP1B1, DCN, DOK5, E2F7, E2F8, EDN1, EPSTI1, FDFT1, FOXP1, FOXQ1, FST, GABBR2, GBP1, GNG2, GRP, HERC6, HOXA11, HOXC9, IDI1, IFI27, IFI44, IFI44L, IFI6, IFIT1, IFIT3, IFITM1, INSIG1, ISG15, LDLR, LHX9, LMCD1, LPAR6, LY6K, MAGED1, MATN2, MID1, MKX, MLPH, MPC2, MX1, MX2, NCK2, NTNG1, OAS1, OAS2, OAS3, OASL, PAPPA, PARP14, PCSK2, PECAM1, PKP4, PRXL2A, PSG6, PSMB9, PTN, PYGL, QPRT, RAC2, RAD23B, RB1, RHOU, RSAD2, RUNX1, SCD, SCIN, SEMA5A, SFRP1, SGK1, SLC40A1, SMARCA1, SMARCA4, SOCS3, SP110, SQLE, TNFSF4, TPM1, TRIM14, TRIM55, TSHZ1, TSPAN10, TXNIP, USP53, VEGFA, VMP1

Column: bmjopen-2012-002524.nxml--Unnamed_0
Genes (20): AEBP1, ARL4C, CHURC1, CPE, CYP1B1, EPSTI1, FOXP1, GABBR2, GRP, HOXA11, MCAM, MLPH, PARP14, PCSK2, POSTN, PYGL, TNFRSF10D, VCAN, VPS11, XAF1
